Gene lists read by software from the paper's tables and supplementary files (Rummagene). Names were converted to human gene symbols, whatever the organism studied; row order is not kept.

Genes (9): ZNF469 TIGD5 KRAS PIGQ LMTK1 MAPK11 BRSK2 CBFA2T3 TP73
Column: 41598_2020_Article_68944.nxml--Gene
Caption: The differential expression of a number of these genes has been examined here (Table **4**)  A list showing several genes which have been reported as being implicated in gemcitabine resistancedCKCDARRM1RRM2SHHGLI1ABCC4MAPK11MAPK12AKT1FOXM1ST6GAL1FASN

Genes (12): AKT1 ST6GAL1 FASN MAPK11 RRM2 CDA ABCC4 MAPK12 GLI1 RRM1 FOXM1 SHH
Column: 41598_2020_Article_68944.nxml--Gene_ID

Paper: PMC7376204
